Source: Rummagene, which extracts columns of genes from supplementary tables. Genes are given as human symbols even where the study used another organism, and not in the table's order.

Genes (13): APAF1, CCN2, CCNE1, CDK1, DKK1, FOXP1, HMGA1, JAG1, MET, NOB1, TRIM2, XIAP, ZEB1
Column: 13048_2022_Article_1002.nxml--Target_Regulators
Caption: miRNAs is a small (**1**)  Features different types of miRNA, their expression pattern, signaling pathways, functions, and target regulatorsc-metSphK1Bcl-WNOB1ZEB1–XIAPCDK1TRIM2DKK1HMGA1c-MetAPAF-1FOXP1Sirtuin 1CTGFJAG1p38a MAPK, YAP1, KEAP1CCNE1

Paper: PMC9206245
